Gene lists read by software from the paper's tables and supplementary files (Rummagene). Names were converted to human gene symbols, whatever the organism studied; row order is not kept.

Genes (88): SLC10A4, SLC10A7, SLC12A4, SLC12A7, SLC12A9, SLC13A5, SLC14A1, SLC16A4, SLC16A7, SLC17A5, SLC18B1, SLC19A1, SLC1A4, SLC1A5, SLC22A16, SLC22A17, SLC22A3, SLC24A3, SLC25A10, SLC25A11, SLC25A15, SLC25A18, SLC25A19, SLC25A22, SLC25A24, SLC25A3, SLC25A39, SLC25A4, SLC25A40, SLC25A5, SLC26A11, SLC26A4, SLC27A2, SLC27A4, SLC29A2, SLC29A4, SLC2A10, SLC2A12, SLC2A2, SLC2A3, SLC30A5, SLC30A7, SLC31A1, SLC35A2, SLC35A3, SLC35A4, SLC35B1, SLC35C1, SLC35F1, SLC35F2, SLC35F3, SLC35F6, SLC35G1, SLC35G2, SLC37A1, SLC38A2, SLC39A11, SLC39A14, SLC39A8, SLC39A9, SLC41A3, SLC44A4, SLC45A1, SLC45A3, SLC45A4, SLC4A11, SLC4A3, SLC52A2, SLC52A3, SLC5A1, SLC5A2, SLC5A6, SLC5A7, SLC6A1, SLC6A16, SLC6A2, SLC7A1, SLC7A10, SLC7A11, SLC7A2, SLC7A3, SLC7A5, SLC8B1, SLC9A1, SLC9A9, SLCO2A1, SLCO4A1, SLCO6A1
Column: JCMM-27-4181-s002.xlsx-Table_S3-Table_S3_Basic_information_of_SLC_family_genes_included_in_the_current_study
Caption: R package, resulting in the selection of 89 SLC genes for subsequent analysis (Table **S3**)  Table S3  Click here for additional data file

Genes (313): ABCB1, ACTN2, ADAMTS1, ADAMTS3, ADARB2, ADCY4, ADCY5, ADCYAP1, ADCYAP1R1, ADHFE1, ADRA1B, AGBL4, AGTR1, ARK2C, ARL10, AS3MT, ASPNAT, ATRNL1, BICC1, BMP3, C12orf42, C1QL1, CACNA1E, CACNA2D3, CALCA, CALCB, CAMK2B, CAND2, CBLN1, CBS, CCBE1, CCDC85A, CD200, CDH2, CDH23, CEP15, CH25H, CHFR, CHGB, CHRDL2, CHRNB4, CHST10, CHST9, CKB, CLDN10, CLDN11, CLIP4, CLSTN2, CNR1, COL23A1, COL2A1, CORO6, CPE, CTNND2, CUX2, CYP7B1, CYS1, DAAM2, DCHS1, DCLK1, DOK5, DPP10, DPYSL5, DSCAML1, DUSP26, DYDC2, DYNLRB2, DZIP1, EBF3, EDARADD, EFEMP1, EHD3, EML1, ENOX1, EOMES, EPHA6, EPHA7, ERBB4, EVC2, FADS2, FAM162B, FAT4, FBXL7, FIGN, FLT3, FMN2, FNBP1, FOXC2, FOXF2, FRZB, FUZ, GABRG3, GALNT14, GAMT, GDF7, GFRA1, GFRA2, GFRA3, GHR, GLB1L3, GLI3, GLRB, GNAO1, GNG4, GREB1L, GRID1, GRIN2A, GUCY1A2, HCN4, HMGCLL1, HMX2, HOXD1, HYDIN, IGF2BP1, IRX4, ISM1, ITGA9, KCNA1, KCNA2, KCNC1, KCNG1, KCNJ12, KCNK12, KCNK2, KCNQ5, KCNS2, KCNS3, KCNT2, KHDC1, KHDRBS2, KIF5C, KL, LBH, LMX1A, LPAR3, LRAT, LUZP2, MAP1B, MAP6, MED12L, MEF2C, MLF1, MMP16, MMP17, MN1, MOXD1, MYEF2, NACAD, NALCN, NDRG4, NEFH, NEGR1, NELL1, NKAIN3, NKAIN4, NLGN1, NPPC, NPR3, NPTX1, NPY2R, NPY5R, NRN1, NTRK3, OGFRL1, P2RY1, PAQR9, PCDH8, PCLO, PCP4L1, PCSK1, PCSK2, PHF21B, PHOX2A, PKNOX2, PLXDC2, PLXNA4, PODN, POPDC1, PPP1R14A, PRKAA2, PRKCB, PRKD1, PROCA1, PRRT3, PTPN13, PTPRM, PTPRN, PTPRT, RADIL, RASGRF1, RBM20, RBM24, RBP1, RET, RFTN1, RGMA, RGS7BP, RIMKLB, RIMS1, RIMS2, RIMS4, RIPPLY2, RNF180, RPRM, RRAGD, RSPO1, RSPO4, RUNDC3B, SCN5A, SCNN1B, SCUBE2, SDK2, SERPINE2, SETBP1, SH3RF3, SHISA2, SHISA3, SHISA9, SLC13A5, SLC1A2, SLC22A17, SLC24A3, SLC35F1, SLC6A2, SLCO4C1, SLIT1, SLIT3, SLITRK5, SMO, SMOC2, SNCA, SNCAIP, SNTG2, SORCS3, SOX5, SPSB4, SRRM4, SSTR2, ST3GAL4, ST6GALNAC5, ST8SIA1, ST8SIA2, STAC, STK32B, STOX2, SYN2, SYN3, SYT9, TAC1, TAL1, TBCEL, TCF4, TCF7L1, THBS4, THNSL2, TM6SF1, TMEFF1, TMEFF2, TMEM108, TMEM121, TMEM132E, TMEM151B, TMEM196, TMEM200B, TMEM59L, TOX2, TRAM1L1, TRIM67, TRIM9, TRPC4, TSHZ3, TUB, TUBB6, UNC80, VAX2, VEGFC, WASF3, WNT7A, WSCD1, ZBTB16, ZBTB8B, ZFP28, ZFP3, ZFPM2, ZFR2, ZIC1, ZNF134, ZNF141, ZNF229, ZNF334, ZNF347, ZNF365, ZNF385B, ZNF415, ZNF418, ZNF461, ZNF470, ZNF518B, ZNF528, ZNF568, ZNF569, ZNF570, ZNF605, ZNF610, ZNF625, ZNF660, ZNF665, ZNF790, ZNF793, ZNF829, ZNF879, ZNF880, ZSCAN12
Column: JCMM-27-4181-s004.xlsx-Table_S5-Table_S5_Significantly_varied_methylation_genes_between_SLC-S1_and_SLC-S2
Caption: and corresponding transcriptional expression levels between SLC‐S1 and SLC‐S2. We identified 313 SVMGs (Table **S5**)  Table S5  Click here for additional data file

Genes (78): ABTB3, ACVR2A, ADD3, APC, APPL1, ARID1A, ARID2, B2M, BLM, BMPR2, CASD1, CCDC73, CD93, CDH1, CIC, CLOCK, COBLL1, CR2, CTNND1, DDX27, DHX16, DOCK3, EDNRB, EIF5B, EPHA2, ESRP1, FBXW7, FRMD4A, GOT1L1, GRIK2, HDAC4, IRS1, JAK1, JARID2, KCNB2, KIRREL2, KRAS, LARP4B, LIPT1, LMAN1, MBD6, MSH3, NFASC, NIPBL, NR2C2, NRIP1, PAX6, PIK3CA, PLEKHA6, PTEN, RASA1, RBBP8, RBM27, RGS12, RNF43, ROCK1, RPL22, SAMD9L, SCUBE2, SEC31A, SLC3A2, TCERG1, TEAD2, TTK, UBR5, UPF3A, WASF3, WDR55, WDTC1, XPOT, XYLT2, ZC3H13, ZC3H18, ZDBF2, ZMYM4, ZNF292, ZNF518A, ZNF609
Column: JCMM-27-4181-s001.xlsx-Table_S4-Table_S4_Significant_mutated_genes_between_SLC-S1_and_SLC-S2
Caption: difference in the mutation rates of the 78 SMGs between SLC‐S1 and SLC‐S2 (Table **S4**)  Table S4  Click here for additional data file

Paper: PMC10746955
